Paper: PMC5370508 (part 4 of 4)
Source: Rummagene, which extracts columns of genes from supplementary tables. Genes are given as human symbols even where the study used another organism, and not in the table's order.

Column: jcav08p0646s2.xls-Down-UCSC_REFGENE_NAME; jcav08p0646s2.xls-Down-UCSC_REFGENE_NAME_1
Caption: Supplementary Table 2. Micorarray analysis of methylation profiles between TE-1 and TE-1/R cells  Click here for additional data file
Genes (785): ELFN2, PRXL2A, CCDC3, OR10A5, ZBED4, SCN10A, ARMC3, FBXL18, BAHCC1, GXYLT2, SH3BP4, TMEM63C, ZNF528, GUCY1B1, HEG1, PKD2L2, SLC1A1, SH3PXD2A, ZNF665, IGLON5, ADGRA1, IQSEC2, CCDC40, KIR2DS4, FAM184B, SLC6A3, CRTAC1, SMIM21, AVPR2, SLC2A4, JAKMIP3, BLOC1S1, KISS1R, NDUFAF4, ANKRD30A, ZNF347, MMP14, SYNJ2, PDHA2, ASCL2, IQSEC1, IRS4, HS3ST3B1, KIF12, DRD5, SIX6, ITCH, SFRP2, GPR153, LUZP2, TBC1D5, WWC3, EPHA7, CFAP65, HLA-DQB1, ADCY4, ZNF582, C3orf49, PKHD1L1, ZDHHC21, CYP1B1, SERPINB7, PNMA3, ALK, METTL24, CPXM2, GRIN2C, IGSF21, LMBRD1, EPHB3, RFLNA, PDS5B, ELOA, TLR6, TOP3B, BPIFB4, TSPAN5, PHACTR1, TSGA13, TMEM163, MTNR1A, GABRR1, CCDC25, PPIL1, GNL1, GPIHBP1, OSBP2, DCUN1D1, TMEM273, FSTL4, ABCA1, NBEA, TREML1, E2F7, C14orf132, GNG11, SLC31A2, ZIK1, ADGRB1, EPS8, UNC5A, NKX2-6, HNRNPA3, CEP97, MIA3, PKNOX2, EBF1, RPS6KA2, LCN1, ZDHHC22, IL17A, TCEAL5, CCDC57, RAB8B, TCF15, SMC5, TTC39A, CDH16, LYPD5, ACTR10, KCNK12, COL5A3, SUCLA2, EYA1, URAD, NADK, SALL3, CILP2, APOB, PSCA, FAT2, SPIRE2, ATP10A, TOP1, ZNRF1, CHRNA7, NOVA2, MCOLN3, USP29, USP51, C1QB, PLEKHH3, RFC1, MRC2, ZDBF2, CTCFL, SPSB4, NALCN, ZNF668, PEX5L, SLIT1, MGMT, POMP, MCF2L2, ARPC1B, TLCD3B, UBASH3B, F9, COL9A2, PTTG1, RNF152, RBBP7, TAFA5, CAPZB, EIF4B, SRFBP1, DAAM2, MCMBP, ENPP6, CRIM1, TAL1, ZNF136, DACT2, SYNDIG1, OR7A10, GUF1, PIK3AP1, MUC12, MXRA5, DNAH10, LTF, BDKRB2, ZBTB38, SHISAL2B, SLC52A3, CERCAM, PRKAR2A, ITM2B, SFXN4, HLA-DRA, MON2, CDH5, SHC2, IGFBP6, RNF217, SPEF1, SDC2, MYRF, LYPD6B, BMP2, TTPA, ZNF516, CSMD1, ZNF777, ETV2, ZNF615, CYSTM1, CFAP100, OR51F2, PRR15L, TSNARE1, HDGFL1, TMEM18, INSM2, KDSR, METAP1, TUBB2B, KRT76, CD6, CHRNB2, SORL1, ZP1, GHITM, BICDL2, CYP4F22, LOC728743, LIN28A, PEBP4, PPL, MC2R, ZNF703, PLPP4, DLG3, SRD5A2, TSLP, TEP1, TCF7L1, FOXO1, CNNM4, TMEM156, AGO4, GJB2, CST5, FIGLA, EBF2, LMF1, PRND, FAM178B, KCTD13, ABHD4, SCN8A, ZNF442, PPFIBP2, CCDC190, CCL11, KCNA7, NKX2-2, RBP2, MCC, FRMD4A, CXCL14, TMEM39B, HRC, WNT5A, HCN2, SLC25A18, ESPN, ACTR3C, TNR, HTRA1, WFDC3, OPRM1, SOFU1, SPATA24, DAO, KBTBD8, SLC16A14, PDCD1, NOS3, SORD, MCM3, SPICE1, HAPLN3, NIPAL3, HLA-DOA, MAP2K6, CEACAM18, OLFM2, NPAS2, PDE7B, SPIDR, ZNF844, KRTAP5-11, GPR4, MIER3, PLEKHG1, CACNA1E, SYNGAP1, ESX1, FBXL16, IGFBP2, GJC2, PGCKA1, FKBP8, WHAMM, SHD, CRIPTO3, SNED1, VPS37B, HEPHL1, ANKDD1A, RCBTB1, PLCG2, CPLX2, CRACR2B, PEX39, SAP30BP, XKR5, NMNAT3, KCNK9, STK32B, SPATS1, AHSG, DEFB132, TLR2, GABRQ, RING1, LEP, FSCN1, CDC42EP3, RBL2, STK11, IQCF6, BMS1, TBX6, ADAMTSL5, SUSD1, BMP6, CALY, OSBPL6, COLGALT2, RUFY4, DCPS, FNDC1, SALL4, CWC25, GABRG3, CACNG2, RBFOX3, PDZRN3, AVPR1A, CIROZ, ZC3H3, SLC27A3, ZNF418, HELT, LZTS1, LINGO3, LPIN3, TAAR8, OR7D4, OVOL1, MPLKIP, ITGA5, DUSP9, NME3, CPLX4, WNT6, IMPG1, ZKSCAN4, NEUROD2, NALF2, SORT1, IL20RA, DOCK3, LRP1B, POPDC3, PNPLA3, TNS3, CDK5R2, PRICKLE2, GPSM1, MSANTD1, CRABP2, IGFBPL1, ARG2, VWA5B1, NKX6-1, HOXD9, IRF8, NCAN, TFAP2B, DNASE2, VIPR1, ADAM11, ANKRD1, ARID3C, GALNT6, ZNF232, BMP7, CCSER1, PCK1, RESF1, TMEM120B, CYRIA, SMU1, RNF11, SYNPR, IRX6, PSD, KLHL36, PGM2, CTDSP1, LMOD3, STX8, SLC18A2, DLGAP2, SHANK2, LRATD1, VOPP1, SLC35E3, KSR2, CLEC3A, GPC5, OR51E2, ZSCAN1, LDLRAP1, EBF3, CLPS, NDUFC2, MTM1, SPEG, RASGEF1C, IL9, MYH15, LAMP5, EFEMP2, WDFY3, N4BP3, MMP21, FREM1, ITGB5, SHANK1, ADGRF4, B3GNT9, AOAH, CNTNAP2, NAGS, BBS2, REEP2, PACS1, RRAGD, DSCAML1, MED13L, RGS6, BTNL9, CFAP46, PHETA2, KCNJ3, STRN, SPATA20, CRYBB2, SVOPL, OCA2, SLC1A2, DISP1, BEST2, TBX15, MAP9, GABRA3, TSPAN1, AMBRA1, STOX2, FOXQ1, DRC11, FRA10AC1, CUL3, OR5AC2, HECTD3, ARHGAP31, TNKS2, SLC6A1, TCERG1L, PPY, OLIG3, CELSR2, C1orf87, CCDC69, CHD9, FAM3D, HDX, CPNE2, NRSN1, CIB4, ST8SIA5, ISM1, GALR1, WNT7A, ZBTB7A, SOD3, LCP1, CXXC4, CHODL, MINDY3, GNG12, CCDC63, CBLN2, TMEM131, ZNF141, STXBP6, ZNF563, HDAC4, VANGL1, GPR6, DIPK2A, APOE, PRICKLE1, IGSF5, KCNG1, NOTCH4, CEACAM7, PTH1R, COL20A1, APC2, KIR3DL2, OR4K17, YBX2, TRPM5, B4GALNT4, RTN1, FGF19, NTN1, FTO, MYOM2, SLC17A6, BMP3, VIPR2, SELENOO, CETN1, HSD11B2, OR10H2, SSTR3, TRIM60, PALD1, ALDH2, TENM2, TEX13B, SLC38A2, SOCS3, GRIK3, TRABD, CSTL1, PGD, IBSP, SH3RF3, CRCT1, PRDM5, DPF3, PLXNA4, SCFD2, ZNF177, TRIM58, ST3GAL6, ZNF423, IGSF9B, CAPN15, MGAT3, PTEN, SLC22A23, HOXD13, L3MBTL4, BRSK2, IZUMO2, OR4K2, MORN1, PIP5K1C, MMEL1, KCNK4, BHLHE22, BAG3, AMBP, PLA2G3, PRR12, CNKSR3, ARMS2, MDGA2, RNF17, STX7, GUCA2B, MIMS2, MYO6, ZNF831, IRX3, ASPSCR1, WWOX, GNG2, SIX1, ANKAR, EMX1, RCL1, TMSB15A, IFNG, KIF6, MAJIN, EBF4, ACKR3, PKD2, BLK, BTG1, ZBTB5, TG, ZFP82, TGFB1, NSUN4, WSCD1, EXOC3L4, REXO2, HSBP1L1, NRG1, SERINC5, TFCP2L1, FAM135B, LOXL4, PLXDC1, SIDT1, B3GAT2, TMEM132D, PPM1F, ZNF536, WDR86, DLGAP4, RGS16, MKRN2, ARMCX4, MAPK4, HOXD11, MSRB1, COL27A1, IGDCC4, DHX58, ZNF556, ZNRF3, MTERF1, CBY2, PAG1, ADARB2, DDX5, LPIN2, FETUB, GPR143, SPATA6L, APCDD1L, DIPK1C, SHISA9, COL23A1, PKDCC, AFP, SAGE1, CLEC17A, KIR3DL3, GALNT18, LMNB2, TIFAB, SHISA3, CYP2E1, DNAI2, RBM11, EPB41L3, NR2F6, CHST9, TP53INP2, NPAS1, PTPRQ, OR5D18, OBSL1, GALNT3, SERPINA6, KLHL14, SIX5, FAM167A, TRPS1, SLC38A8, SBSPON, PCMTD1, NHSL2, OR10H1, APCDD1, KLF15, CEP135, TSPAN6, COBLL1, GCA, TRPM6, CXCL2, TMEM144, DMC1, BTBD17, MEGF11, LCP2, PAX1, RNF145, CHSY3, GLP1R, GAB4, VAX2, PPM1K, THBS2, ANKRD34C, RTP5, TMEM170B, ZNF69, SNTG2, FAM13A, MAGEA4, KNDC1, RBMX2, CBX4, PSD2, CHST1, PSTPIP2, DLX4, CDK15, NUP153, CHD5, VAT1L, VPS39, CIB3, CHCHD5, CARM1, TEX261, TMEM132C, TEKT1, FBXL7, MOB3B, B4GALNT3, VSTM1, CUL9, TFB1M, PAX9, GPR45, CPAMD8, VIM, MESP2, ADRA2C, MUC5B, PGM2L1, KIF1A, DDC, PRDM13, MFF, DENND5B, C20orf202, CP, PDHA1, SIGLEC12, IL17REL, LGR5, NFXL1, TWIST1, FEZF2, HHIP, SKI, HLA-DQA2, CNDP1, ELFN1, CHST10, NLRP4, CNN1, AGO1, TLL2, TRIM15, SOWAHB, PRRT2, CEACAM5, MRAP2, AHRR, FBL, FRMD1, NFKBID, GPR68, IRAK1BP1, STARD4, SLC25A10, SNAPC2, MYT1L
